Source: Rummagene, which extracts columns of genes from supplementary tables. Genes are given as human symbols even where the study used another organism, and not in the table's order.

Genes (75): NSUN5, HNRNPA2B1, YBX1, ALKBH5, TRDMT1, METTL16, TRUB2, ALYREF, LRPPRC, RPUSD4, TRMT10C, ADAT2, THUMPD1, CBLL1, NSUN2, NOP2, ADAT3, RBM15B, WTAP, METTL3, ZCCHC4, IGF2BP1, PUS3, ELP1, METTL14, TRMT61A, YTHDC1, FTO, CTU1, DNMT3A, VIRMA, METTL4, ADAR, RBMX, RNMT, PUS10, RPUSD1, G3BP1, ALKBH1, PRRC2A, YTHDF1, HNRNPC, TET2, PUS1, METTL5, ALKBH8, NSUN7, NSUN4, BUD23, NAT10, YTHDF3, DNMT1, ADARB1, YTHDF2, NSUN6, RPUSD3, DKC1, PUS7, ALKBH3, PUS7L, TRMT6, WDR4, DNMT3B, RPUSD2, EIF3A, ELP3, RBM15, IGF2BP2, TRUB1, G3BP2, ELAVL1, NSUN3, YTHDC2, ZC3H13, METTL1
Column: mmc1.xlsx-Sheet1-Table_S1_Regulators_of_RNA_modification

Paper: PMC11620054
